Paper: PMC5580716
Source: Rummagene, which extracts columns of genes from supplementary tables. Genes are given as human symbols even where the study used another organism, and not in the table's order.

Column: supp_gr.221218.117_Supplemental_Table_S1.xlsx-Supplemental_Table_S1-Supplemental_Table_S1_TCGA-GBM_Driver_Gene_statistics
Caption: Supplemental Material
Genes (48): ABCB1, ANK1, ANK2, BCL11A, CDKN2A, CHEK2, CHIC2, CHL1, CNTNAP2, CUBN, DNAH7, DNAH8, DPP10, EGFR, F5, FGFR3, FLG, FN1, GRM3, GSTT1, HMCN1, HUWE1, IDH1, IFNA10, ITGB2, MDM2, MUC16, NF1, NLRP3, OS9, PDGFRA, PEX5L, PIK3C3, PIK3CA, PIK3R1, PIP4K2C, PTEN, RB1, SACS, SEC61G, SLC25A13, SYNE1, THAP3, TIAM2, TMPRSS6, TP53, TPBG, UBC

Column: supp_gr.221218.117_Supplemental_Table_S2.xlsx-Supplemental_Table_S2-Supplemental_Table_S2_TCGA-OV_Driver_Gene_statistics
Caption: Supplemental Material
Genes (85): ABR, ALG12, ASPA, ATXN10, BRCA1, BRCA2, BRD1, CALR, CARM1, CCNE1, CD47, CPT1B, CREBBP, CYRIB, DAP, DTNA, EIF4G1, FBXW7, FDFT1, FOXK2, FXR1, GCDH, GEMIN4, GSTT1, HIC1, KRAS, LIFR, LPP, LRP2BP, MACF1, MAP3K1, MAPK1, MGAM, MTAP, MTO1, MUC16, MUC4, MYC, MYO1F, NDRG1, NDUFS5, NF1, OGFR, PDE4D, PDPR, PHC3, PI4KB, POLB, POP4, PPARA, PPP2R2A, PRKCI, PSENEN, PTPRF, RAB8A, RB1, RFX1, RFX5, RYR1, SF3B4, SHARPIN, SIGLEC5, SLC25A4, SLC39A4, SMARCA4, SNAP23, SORBS2, SORCS3, SOX5, SPAM1, SSPN, STK38L, SYNE1, THRAP3, TNIK, TNKS, TNPO2, TP53, TRIP10, UGT2B17, VPS39, VPS8, WNK1, WRN, WWOX

Column: supp_gr.221218.117_Supplemental_Table_S12.xlsx-Supplemental_Table_S12-Unnamed_1
Caption: Supplemental Material
Genes (27): ACAN, ATM, BCLAF1, BRAF, COL12A1, FOXA1, GUCY1B1, IDH1, MCPH1, MED12, MUC4, MYOF, NBPF1, NKX3-1, NSD1, OBSCN, PCYT1B, POLR2D, PTEN, RYR1, SIRPB1, SPOP, STAB2, SYNE1, TP53, WWOX, ZMYM3

Column: supp_gr.221218.117_Supplemental_Table_S15.xlsx-Supplemental_Table_S15-Unnamed_2
Caption: Supplemental Material
Genes (76): ADGRV1, AGAP1, AKAP6, ALCAM, ANK2, APBA1, APOB, ARHGAP26, ATAD5, BRCA2, CATSPERG, CBX8, CDC16, CDK12, CECR2, CES1, CNGB1, CNOT1, CNTN1, COL1A1, DMXL2, DNAH6, DPP10, DPP6, DSPP, E2F3, FMN1, GABBR2, GALNTL6, GATA3, GNAS, GUCY1B1, INTS4, KATNAL1, KCNQ5, KDM4C, KSR1, LCT, LRBA, LRRK1, MACF1, MAP3K1, MDGA2, MGAM, MUC16, NCOA3, NRXN2, NSD1, PAPOLA, PARD3B, PATJ, PHF11, PHF12, PIK3C2B, PIK3R1, PPP2R3A, PTEN, RIMS1, ROCK1, RPGR, RSRC1, RYR2, SCN2A, SIRPB1, SLC25A17, SLC34A1, SMARCA2, SPAG17, TBC1D5, TP53, TRIO, TRIP12, UBE3A, USP32, USP9X, WWOX

Column: supp_gr.221218.117_Supplemental_Table_S11.xlsx-Supplemental_Table_S11-Unnamed_1
Caption: Supplemental Material
Genes (35): ASPA, BRCA2, CCNE1, CPT1B, CREBBP, CYRIB, DTNA, FDFT1, FOXK2, GEMIN4, HIC1, KRAS, LRP2BP, MAP3K1, MUC16, NDRG1, PDE4D, PHC3, POLB, PPARA, PPP2R2A, PRKCI, PSENEN, PTPRF, RB1, RFX1, SNAP23, SORBS2, SYNE1, TNKS, TP53, TRIP10, UGT2B17, VPS8, WRN

Column: supp_gr.221218.117_Supplemental_Table_S17.xlsx-Supplemental_Table_S17-Unnamed_1
Caption: Supplemental Material
Genes (8): ADGRV1, INTS4, MACF1, NCOA3, NRXN2, PIK3R1, RIMS1, RSRC1

Column: supp_gr.221218.117_Supplemental_Table_S3.xlsx-Supplemental_Table_S3-Supplemental_Table_S3_TCGA-PRAD_Driver_Gene_statistics
Caption: Supplemental Material
Genes (39): ACAN, ATM, BCLAF1, BRAF, CDKN1B, COL12A1, DNAH9, ERG, FOXA1, GUCY1B1, HTR7, IDH1, KIAA1217, MCPH1, MED12, MUC4, MYOF, NBPF1, NKX3-1, NRG1, NRG3, NSD1, OBSCN, PCYT1B, PKHD1, POLR2D, PTEN, RYR1, SGK1, SIRPB1, SPECC1L, SPOP, ST6GAL2, STAB2, STEAP1B, SYNE1, TP53, WWOX, ZMYM3

Column: supp_gr.221218.117_Supplemental_Table_S10.xlsx-Supplemental_Table_S10-Unnamed_1
Caption: Supplemental Material
Genes (31): ANK1, ANK2, CHEK2, CHL1, CNTNAP2, CUBN, DNAH7, EGFR, F5, FGFR3, FLG, FN1, GRM3, GSTT1, HUWE1, IDH1, IFNA10, ITGB2, MDM2, NF1, NLRP3, OS9, PDGFRA, PEX5L, PIP4K2C, PTEN, SEC61G, SLC25A13, SYNE1, TPBG, UBC

Column: supp_gr.221218.117_Supplemental_Table_S4.xlsx-Supplemental_Table_S4-Supplemental_Table_S4_TCGA-BRCA_Driver_Gene_statistics
Caption: Supplemental Material
Genes (107): ACACA, ADGRV1, AGAP1, AHNAK, AKAP6, ALCAM, ANK2, APBA1, APOB, ARHGAP26, ARID2, ATAD5, ATP2B1, BRCA2, CATSPERG, CBX8, CCND1, CDC16, CDH1, CDH13, CDK12, CECR2, CES1, CHL1, CNGB1, CNOT1, CNTN1, COL14A1, COL1A1, DMD, DMXL2, DNAH6, DNAH8, DPP10, DPP6, DSPP, DTNB, E2F3, FDFT1, FGFR1, FMN1, FMN2, GABBR2, GALNTL6, GATA3, GNAS, GUCY1B1, HECTD1, INTS4, ITGA2, KATNAL1, KCNQ5, KDM4C, KSR1, LCT, LRBA, LRRK1, MACF1, MAP3K1, MDGA2, MED1, MGAM, MST1, MUC12, MUC16, MUC5B, NCOA3, NELL2, NOX4, NRXN2, NSD1, OTUD4, PAPOLA, PARD3B, PATJ, PHF11, PHF12, PIK3C2B, PIK3CA, PIK3R1, PPP2R3A, PTEN, PTPRD, PTPRM, RBMX, RIMS1, ROCK1, RPGR, RSRC1, RYR2, SCN2A, SHANK2, SIRPB1, SLC25A17, SLC34A1, SMARCA2, SPAG17, SYNJ2, TBC1D5, THBS3, TP53, TRIO, TRIP12, UBE3A, USP32, USP9X, WWOX

Column: supp_gr.221218.117_Supplemental_Table_S13.xlsx-Supplemental_Table_S13-Unnamed_1
Caption: Supplemental Material
Genes (30): AHNAK, AKAP6, ANK2, APBA1, APOB, ARHGAP26, ATAD5, BRCA2, CBX8, CCND1, CDC16, CDH13, CHL1, CNTN1, COL1A1, DPP6, E2F3, FGFR1, GATA3, ITGA2, MST1, PAPOLA, PHF12, PIK3C2B, PTEN, ROCK1, TBC1D5, TP53, TRIO, UBE3A
